Gene lists read by software from the paper's tables and supplementary files (Rummagene). Names were converted to human gene symbols, whatever the organism studied; row order is not kept.

Genes (18): CCL2, CCL5, CCR5, IL10, IL12B, IL1A, IL1B, IL1R1, IL4, IL4R, IL6, IL9, IRF5, IRF7, IRF9, MIF, STAT1, TNFRSF1B
Column: main.nxml--Gene
Caption: genetic variations may overlay pneumonia predisposition and comorbidities, as it will be further discussed (**Table 2**)  Genetics of cytokine network and viral pneumonia pathogenesisCytokines and their receptorsIL1AIL1BIL1R1IL1RA (secreted inhibitor for IL1)IL4IL4RAIL6IL9IL10IL12BCCL5CCL2CCR5TNFαTNFRSF1BMIFTranscription factorsNFκB cRELNFκB RelA (p65)STAT1IRF5IRF7IRF9

Paper: PMC8035975
